Paper: PMC12748359
Source: Rummagene, which extracts columns of genes from supplementary tables. Genes are given as human symbols even where the study used another organism, and not in the table's order.

Column: 12672_2025_4060_MOESM1_ESM.docx-1-Gene
Genes (9): ARL13B DYNC1I2 HDAC6 PCNT TUBA1C TUBA4B TUBB2B TUBB8 UBE2V1

Column: 12672_2025_4060_MOESM1_ESM.docx-1-Gene_1
Genes (9): CETN1 DYNC1LI1 HSF1 PRKN TUBA3C TUBA8 TUBB3 UBA52 VCP

Column: 12672_2025_4060_MOESM1_ESM.docx-1-Gene_2
Genes (9): CFTR DYNC1LI2 HSP90AA1 RPS27A TUBA3D TUBAL3 TUBB4A UBB VIM

Column: 12672_2025_4060_MOESM1_ESM.docx-1-Gene_3
Genes (8): DYNC1H1 DYNLL1 IFT88 TUBA1A TUBA3E TUBB1 TUBB4B UBC

Column: 12672_2025_4060_MOESM1_ESM.docx-1-Gene_4
Genes (8): DYNC1I1 DYNLL2 PARK7 TUBA1B TUBA4A TUBB2A TUBB6 UBE2N
